Paper: PMC3894657
Gene lists read by software from the paper's tables and supplementary files (Rummagene). Names were converted to human gene symbols, whatever the organism studied; row order is not kept.

Column: v1.xml-TABLE_I-Gene
Genes (14): DRD3, CACNG2, ADCY8, CREBBP, SLC18A2, CYP2D6, HTR2A, PRNP, HTR2C, GRIA3, SOD2, SLC17A7, GRM8, GRM7
